Source: Rummagene, which extracts columns of genes from supplementary tables. Genes are given as human symbols even where the study used another organism, and not in the table's order.

Genes (9): IFNG, IL12B, IL23R, IL4, JAK2, STAT3, STAT4, STAT6, TNF
Column: fimmu-09-01212.nxml--Gene
Caption: a T cell receptor-dependent fashion (not shown). In conjunction with assorted co-stimulatory signals (i.e., CD80/86–CD**2**)  Single nucleotide polymorphisms (SNPs) associated with Th-associated cytokines or transcription factorsIL12BIFNGTNFSTAT4IL23RSTAT3JAK2STAT6IL4

Paper: PMC5992276
